Source: Rummagene, which extracts columns of genes from supplementary tables. Genes are given as human symbols even where the study used another organism, and not in the table's order.

Genes (16): CACNA1A, COMT, EDN1, FOS, GRIN2A, IL2, JUN, NOS2, PAICS, PLOD1, PTGS1, PTGS2, SDHA, SUCLA2, SUCLG1, TNF
Column: pharmaceuticals-16-01482.nxml--Gene
Caption: target proteins. There were 32 overlapping target proteins (OTPs, between PT- and IDD-associated targets) (**Table 1**)  Potential target genes for PT in the treatment of IDDCAV1C1QTNF3PTK2TATPAHDDAH1ATF3SLC6A4HGDGSTZ1HPDDBHBDNFFAHTRPV1PRODH

Genes (16): ATF3, BDNF, C1QTNF3, CAV1, DBH, DDAH1, FAH, GSTZ1, HGD, HPD, PAH, PRODH, PTK2, SLC6A4, TAT, TRPV1
Column: pharmaceuticals-16-01482.nxml--Gene_1

Paper: PMC10610230
